Paper: PMC11210073
Source: Rummagene, which extracts columns of genes from supplementary tables. Genes are given as human symbols even where the study used another organism, and not in the table's order.

Column: supplementary_data_bbae306.xlsx-Sheet1-Supplementary_Data_1_The_high-level_genes_mentioned_in_Figure_5_n_187_and_the_levels_of_overlapping_boundaries_in_the_individual_cell_lines
Genes (181): ARPC3, SNX8, HSF2BP, AP3B1, PDCD5, PAQR3, MARS2, PLA2G15, XPOT, SCARF1, DOP1A, BRCA2, TOPBP1, BOD1, UQCC2, RBM15B, RPL9, MANF, DIS3L, CYP11A1, AP4E1, RUVBL1, ZNF76, ZAR1L, NEK2, GSTCD, EIF3B, CFAP410, DUSP23, NFYA, IPO11, COMMD9, AAMP, PDS5A, GRAMD2A, OPA1, C2orf68, PCGF2, PFKFB4, ZC3H18, RPS23, NOL10, CORO7-PAM16, JUN, RHOC, DPH3, GAD1, ZNF410, DEXI, GCH1, STRN4, PARP16, PPM1J, OXNAD1, RPS10-NUDT3, FXN, ARRDC2, CXorf38, ACTL6A, CTRC, EID2, CDT1, PSMD2, HMGXB3, POC1B, ORAI3, FAM131C, ARRDC3, SF3B5, ZNF335, PSMB3, POLDIP3, CIAO1, FAM8A1, NUP188, MPZL1, SPATA24, RRAGA, YARS2, POLR2H, MRPL22, RPL41, ATP13A4, NANOS1, FJX1, TIMCC, TTLL11, TMEM230, TRRAP, YIPF3, FADD, PRMT5, TMEM127, ACBD4, UBE3D, RSU1, HNRNPA0, PABPN1, GPR61, QTRT1, MRPS35, S100A11, SNAPC5, MAP3K7CL, DHX8, PNKD, RRP1B, PCBD2, AGRP, RIPK1, SLC60A2, NOL7, EIF1AX, GOLGA5, RNF13, RPS10, NUP160, MATR3, PCM1, HS1BP3, RPS14, CARD8, EMC6, ATP5MC1, IFI6, DOLK, VCPKMT, RBM17, PRRC1, CFAP418, EDN1, TIGD6, BAZ2A, CENPE, KLHDC4, FKRP, SIRT4, PMVK, SEC63, OSER1, PDCD6IP, BRF2, MINDY1, RPL18A, CCDC102A, COG7, ZWILCH, ANP32E, SDHB, APRT, SPDL1, PCSK7, RNF214, TCOF1, DIMT1, PRUNE1, ATP6V0D1, EEFSEC, RILP, SDR39U1, PLCD3, COQ2, ESRP2, FAM91A1, ELF1, CLEC16A, PSMG3, TM7SF2, NCBP3, WBP4, FBXL22, PCDH12, DNAH7, TAX1BP3, GALNT4, POC1B-GALNT4, LIAS, CLCN2, POP5, GPR3, TTF2
